Paper: PMC12016334
Gene lists read by software from the paper's tables and supplementary files (Rummagene). Names were converted to human gene symbols, whatever the organism studied; row order is not kept.

Column: 12891_2025_Article_8667.nxml-Table_3-Unnamed_0; 12891_2025_Article_8667.nxml-Table_5-Parameter; 12891_2025_Article_8667.nxml-Table_6-Unnamed_0
Genes (6): C5, C3, C4A, C6, C2, C7

Column: 12891_2025_Article_8667.nxml-Table_4-Unnamed_0
Genes (7): C5, C2, C4A, C7, TPR, C3, C6
